Gene lists read by software from the paper's tables and supplementary files (Rummagene). Names were converted to human gene symbols, whatever the organism studied; row order is not kept.

Genes (10): TP53, HSPA5, YWHAZ, CDK2, HSP90AA1, HSP90AB1, UBC, NPM1, NTRK1, HSPA8
Column: fonc-12-817772.nxml--Gene
Caption: was finally determined ( Figure 13 ). The topology parameter analysis is shown in **Table 3**  Analysis of topology parametersNPM1HSPA8YWHAZHSP90AB1UBCHSP90AA1CDK2HSPA5TP53NTRK1

Paper: PMC9298573
